Paper: PMC10101332
Gene lists read by software from the paper's tables and supplementary files (Rummagene). Names were converted to human gene symbols, whatever the organism studied; row order is not kept.

Column: Table_1.XLSX-TFs_-_exp_counts-TFs_All_cell_types_AND_threshold_05
Caption: → human transfer learning experiments. The summary results are presented in Figures 4–7 and **Supplementary Table 1**  Click here for additional data file
Genes (1275): A1CF AATF ACAA2 ACSS2 ACTB ADA2 ADNP ADNP2 AEBP2 AFDN AFF1 AFF3 AFF4 AGO1 AGO2 AHCTF1 AHCY AHR AHRR AICDA AIRE ALG3 ALKBH1 ALKBH3 ALYREF ANP32E APC APOBEC3B AR ARID1A ARID1B ARID2 ARID3A ARID3B ARID4B ARID5B ARNT ARNT2 ARRB1 ART1 ASCL1 ASCL2 ASF1A ASH1L ASH2L ASXL1 ASXL2 ASXL3 ATF1 ATF2 ATF3 ATF4 ATF6 ATF7 ATF7IP ATM ATOH1 ATR ATRX ATXN7L3 AUTS2 BACH1 BACH2 BANP BAP1 BARX1 BATF BATF3 BAZ1A BAZ1B BAZ2A BBX BCL10 BCL11A BCL11B BCL3 BCL6 BCL9 BCLAF1 BCOR BDP1 BHLHE40 BHLHE41 BICRA BMAL1 BMAL2 BMI1 BPTF BRAF BRCA1 BRCA2 BRD1 BRD2 BRD3 BRD4 BRD7 BRD9 BRF1 BRF2 BRPF1 BRWD1 BRWD3 BTAF1 CAD CAMTA1 CARM1 CASP3 CASP8AP2 CASZ1 CBFA2T2 CBFA2T3 CBFB CBX1 CBX2 CBX3 CBX4 CBX5 CBX6 CBX7 CBX8 CCAR2 CCND2 CCNK CCNT2 CD74 CDC45 CDC5L CDC73 CDCA5 CDK11A CDK12 CDK2 CDK6 CDK7 CDK8 CDK9 CDKN1B CDX1 CDX2 CDYL CDYL2 CEBPA CEBPB CEBPD CEBPE CEBPG CEBPZ CENPC CHAF1A CHAF1B CHAT CHD1 CHD2 CHD3 CHD4 CHD7 CHD8 CHUK CIC CITED2 CLEC5A CLOCK CNOT1 COBLL1 CPSF3 CR1 CREB1 CREB3L1 CREB3L2 CREB5 CREBBP CREBL2 CRTC1 CRTC2 CRX CRY1 CSE1L CSF1R CSNK2A1 CSTF3 CTBP1 CTBP2 CTCF CTCFL CTNNB1 CTR9 CTSG CUL4A CUX1 CUX2 CXXC1 CXXC5 CYP4V2 DAXX DBP DCP1A DCP2 DDIT3 DDX11 DDX18 DDX21 DDX39B DDX5 DEAF1 DEFA4 DEK DGCR8 DICER1 DLX1 DLX3 DMAP1 DMC1 DMRT2 DMRTB1 DNA2 DNAJC2 DNMT1 DNMT3A DNMT3B DNMT3L DNTTIP1 DONSON DOT1L DPF2 DPF3 DPPA2 DPPA3 DPPA4 DPY30 DR1 DRAP1 DROSHA DTL DUX4 E2F1 E2F2 E2F3 E2F4 E2F6 E2F7 E2F8 E4F1 EBF1 EBF2 EBF3 EBF4 EDAR EED EGFR EGR1 EGR2 EHF EHMT2 EIF4A3 ELF1 ELF2 ELF3 ELF4 ELF5 ELK1 ELK3 ELK4 ELL ELL2 ELL3 ELOB EN1 EOMES EP300 EP400 EPAS1 EPCAM EPOP ERCC2 ERCC3 ERCC6 ERCC8 ERF ERG ERMAP ESR1 ESR2 ESRRA ESRRB ETS1 ETS2 ETV1 ETV2 ETV4 ETV5 ETV6 EVX1 EWSR1 EXOSC10 EXOSC3 EZH1 EZH2 F2RL1 FANCD2 FANCM FBXO21 FERD3L FGFR1 FIP1L1 FLI1 FOS FOSB FOSL1 FOSL2 FOXA1 FOXA2 FOXA3 FOXC1 FOXD3 FOXF1 FOXF2 FOXG1 FOXH1 FOXJ2 FOXJ3 FOXK1 FOXL2 FOXM1 FOXN3 FOXO1 FOXO3 FOXO4 FOXP1 FOXP2 FOXP3 FOXQ1 FOXR2 FSHR FUS FUT1 FXR1 FXR2 GABPA GAD1 GADD45A GATA1 GATA2 GATA3 GATA4 GATA6 GATAD1 GATAD2A GATAD2B GCKR GCM1 GFI1 GFI1B GLI1 GLI2 GLI3 GLIS3 GLYR1 GMEB2 GMNN GNRH1 GPS2 GREB1 GRHL1 GRHL2 GRHL3 GRIP1 GRWD1 GSK3B GTF2A2 GTF2B GTF2E2 GTF2F1 GTF2I GTF3C1 GTF3C2 GTF3C4 GTF3C5 GUCY1B1 GZF1 HAND1 HAND2 HAP1 HAT1 HBZ HCFC1 HDAC1 HDAC2 HDAC3 HDAC4 HDAC5 HDAC6 HDAC8 HDAC9 HDGFL2 HECTD1 HELLS HEMK2 HES1 HES4 HES5 HES7 HESX1 HEXIM1 HEY1 HEY2 HEYL HHEX HIC1 HIC2 HIF1A HIRA HIVEP3 HMBOX1 HMGA1 HMGB1 HMGB2 HMGN1 HMGN2 HMGN3 HMGXB3 HNF1A HNF1B HNF4A HNF4G HNRNPC HNRNPH1 HNRNPK HNRNPL HNRNPLL HNRNPU HNRNPUL1 HOPX HOXA11 HOXA13 HOXA4 HOXA5 HOXA6 HOXA9 HOXB1 HOXB13 HOXB2 HOXB4 HOXB5 HOXB6 HOXB7 HOXB8 HOXC10 HOXC11 HOXC13 HOXC5 HOXC6 HOXC8 HOXC9 HOXD1 HOXD11 HOXD13 HOXD4 HOXD9 HSF1 HSF2 HSP90B1 HTATSF1 HTT ICE1 ICE2 ID1 ID2 ID3 ID4 IGF1 IKZF1 IKZF2 IKZF3 IKZF5 ILF3 ING1 ING2 ING5 INO80 INSM1 INSR INTS11 INTS12 INTS13 INTS3 IRF1 IRF2 IRF2BP2 IRF3 IRF4 IRF5 IRF8 IRF9 IRX2 IRX5 ISL1 ISL2 JARID2 JAZF1 JDP2 JMJD1C JMJD6 JUN JUNB JUND KANSL3 KAT2A KAT2B KAT5 KAT7 KAT8 KCMF1 KDM1A KDM2A KDM2B KDM3A KDM3B KDM4A KDM4C KDM4D KDM5A KDM5B KDM5C KDM5D KDM6A KDM6B KLF1 KLF10 KLF11 KLF13 KLF15 KLF3 KLF4 KLF5 KLF6 KLF9 KMT2A KMT2B KMT2C KMT2D L3MBTL2 L3MBTL3 LARP7 LCOR LCORL LDB1 LDB2 LEF1 LEO1 LHX2 LHX3 LHX4 LHX5 LHX6 LIG4 LIN28B LIN9 LMNA LMNB1 LMO1 LMO2 LMO3 LMTK3 LMX1B LRIF1 LRRFIP1 LRWD1 LYL1 MAF MAF1 MAFA MAFB MAFF MAFG MAFK MAML1 MAML3 MAP1LC3B MAP2K1 MAPK1 MAPK14 MAPK8 MAU2 MAX MAZ MBD1 MBD2 MBD3 MBD3L2 MBD4 MCM2 MCM3 MCRS1 MDM2 MECOM MECP2 MED1 MED12 MED16 MED23 MED24 MED25 MED26 MEF2A MEF2B MEF2C MEF2D MEIOSIN MEIS1 MEN1 MEOX2 MEPCE METTL14 METTL3 MGA MGMT MIF MITF MIXL1 MLLT1 MLLT3 MLLT6 MLXIP MNT MNX1 MORC2 MORC3 MORF4L1 MPHOSPH8 MPND MRE11 MRTFA MRTFB MSC MSL1 MSL2 MTA1 MTA2 MTA3 MTF1 MTF2 MTHFD1 MTOR MXD3 MXI1 MYB MYBL1 MYBL2 MYC MYCN MYEF2 MYF5 MYF6 MYH11 MYNN MYO1C MYOCD MYOD1 MYOG MYSM1 MYT1 MYT1L NAA10 NAB2 NACA NACC1 NANOG NAP1L1 NBN NCAPD3 NCAPG NCAPG2 NCAPH2 NCBP1 NCOA1 NCOA2 NCOA3 NCOA4 NCOR1 NCOR2 NEDD4 NELFA NELFB NELFCD NELFE NETO2 NEUROD1 NEUROD2 NEUROG2 NFAT5 NFATC1 NFATC2 NFE2 NFE2L1 NFE2L2 NFE2L3 NFIA NFIB NFIC NFIL3 NFIX NFKB1 NFKB2 NFKBIA NFYA NFYB NFYC NHLH1 NIPBL NKX2-1 NKX2-2 NKX2-3 NKX2-5 NKX2-8 NKX3-1 NKX3-2 NKX6-1 NLRC5 NLRP2 NME2 NONO NOS2 NOTCH1 NOTCH3 NPAS2 NPAS3 NPAT NPM1 NR0B1 NR0B2 NR1D1 NR1D2 NR1H2 NR1H3 NR1H4 NR1I2 NR2C2 NR2E3 NR2F1 NR2F2 NR2F6 NR3C1 NR3C2 NR4A1 NR4A2 NR5A1 NR5A2 NRF1 NRIP1 NSD2 NSD3 NSL1 NUCKS1 NUP107 NUP153 NUP214 NUP98 NUTM1 NXF1 OGA OGDH OGT OLIG2 ONECUT1 ONECUT2 OPN1SW ORC1 ORC2 OTX2 OVOL2 PADI2 PAF1 PALB2 PARK7 PARP1 PAX3 PAX5 PAX6 PAX7 PAX8 PAXIP1 PBRM1 PBX1 PBX2 PBX3 PBX4 PBXIP1 PC PCBP1 PCBP2 PCF11 PCGF1 PCGF2 PCGF3 PCGF5 PCGF6 PCID2 PCNA PDX1 PGBD5 PGR PHC1 PHF19 PHF2 PHF20 PHF20L1 PHF5A PHF6 PHF7 PHF8 PHIP PHOX2B PHRF1 PIAS1 PIAS4 PITX1 PITX3 PKNOX1 PLAG1 PLAGL1 PML POLH POLQ POLR2C POLR3C POU2AF1 POU2F1 POU2F2 POU2F3 POU3F1 POU3F2 POU5F1 PPARA PPARD PPARG PPARGC1A PPP1R10 PRAME PRDM1 PRDM10 PRDM11 PRDM13 PRDM14 PRDM15 PRDM16 PRDM4 PRDM5 PRDM9 PRKAR1A PRKCQ PRKDC PRM1 PRMT1 PRMT3 PRMT5 PROX1 PRPF4 PSIP1 PSMB5 PSMD1 PSPC1 PTBP1 PTEN PTF1A PTGS1 PTK6 PWP1 PYGO2 QKI RAD21 RAD51 RAF1 RAG1 RAG2 RAI1 RALY RARA RARB RARG RB1 RBBP4 RBBP5 RBBP7 RBFOX2 RBL1 RBL2 RBM14 RBM22 RBM25 RBM39 RBP1 RBP2 RBPJ RBPJL RCOR1 RCOR2 REC8 REL RELA RELB REST RFX1 RFX2 RFX3 RFX5 RFX7 RIF1 RING1 RLF RNF2 RNF20 RORA RORC RPA1 RPA2 RREB1 RSF1 RTF1 RUNX1 RUNX1T1 RUNX2 RUNX3 RUVBL1 RUVBL2 RXRA RYBP SAFB SAFB2 SAG SALL1 SALL3 SALL4 SAP130 SAP18 SAP30 SATB1 SATB2 SCML2 SERPINF1 SETD1A SETD2 SETDB1 SETX SF3B1 SFMBT1 SFMBT2 SFPQ SGF29 SHOX2 SIN3A SIN3B SINHCAF SIPA1 SIRT1 SIRT3 SIRT6 SIRT7 SIX1 SIX2 SIX4 SIX5 SKI SKIC8 SKP2 SLBP SLC39A2 SLC39A8 SMAD1 SMAD2 SMAD3 SMAD4 SMAD5 SMAD6 SMARCA1 SMARCA2 SMARCA4 SMARCA5 SMARCAD1 SMARCB1 SMARCC1 SMARCC2 SMARCD1 SMARCE1 SMC1A SMC3 SMC4 SMC5 SMC6 SMCHD1 SMN1 SMOX SMYD2 SNAI1 SNAI2 SNAPC1 SNAPC2 SNAPC4 SNAPC5 SNRNP70 SOD1 SON SOX10 SOX11 SOX13 SOX17 SOX2 SOX21 SOX3 SOX30 SOX4 SOX5 SOX6 SOX8 SOX9 SP1 SP110 SP140 SP2 SP3 SP4 SP7 SP9 SPDEF SPEN SPI1 SPIB SPIN1 SRCAP SREBF1 SREBF2 SRF SRPK1 SRPK2 SRSF1 SRSF2 SRSF3 SRSF4 SRSF7 SRSF9 SS18 SSRP1 STAB1 STAG1 STAG2 STAT1 STAT2 STAT3 STAT4 STAT5A STAT5B STAT6 STRA8 SUMO1 SUMO2 SUPT16H SUPT20H SUPT5H SUPT6H SUZ12 SVIL TADA2B TAF1 TAF10 TAF15 TAF1C TAF2 TAF3 TAF7 TAF7L TAF9B TAL1 TARDBP TASOR TBL1X TBL1XR1 TBL1Y TBP TBPL1 TBR1 TBX19 TBX2 TBX20 TBX21 TBX3 TBX4 TBX5 TBXT TCEA1 TCEA2 TCF12 TCF21 TCF25 TCF3 TCF4 TCF7 TCF7L1 TCF7L2 TCFL5 TDG TDRD3 TEAD1 TEAD2 TEAD4 TERF1 TERF2 TERF2IP TET1 TET2 TET3 TFAM TFAP2A TFAP2C TFAP4 TFCP2 TFCP2L1 TFDP1 TFE3 TFEB TGIF1 THAP1 THAP11 THAP4 THOC5 THRA THRB TLE1 TLE3 TLX1 TMEM131 TNNI2 TOE1 TOP1 TOP2A TOP2B TOX TP53 TP53BP1 TP63 TP73 TRIM24 TRIM25 TRIM28 TRIM33 TRMT112 TRPS1 TRRAP TSC1 TSC22D3 TSHZ1 TTF1 TTF2 TUT4 TWIST1 U2AF1 U2AF2 UBE2I UBE3A UBP1 UBQLN1 UBTF UHRF1 UPF1 USF1 USF2 USP16 USP22 USP7 UTF1 UTP3 UTP4 UTP6 VDR VEZF1 VRK1 VSX2 WAPL WAS WDHD1 WDR11 WDR5 WIZ WRN WRNIP1 WT1 WWTR1 XBP1 XPO1 XRCC4 XRCC5 XRN2 YAP1 YBX1 YEATS4 YY1 YY2 ZBED1 ZBED2 ZBTB10 ZBTB11 ZBTB16 ZBTB17 ZBTB2 ZBTB21 ZBTB24 ZBTB33 ZBTB39 ZBTB4 ZBTB44 ZBTB48 ZBTB7A ZBTB7B ZC3H10 ZC3H11A ZC3H4 ZC3H8 ZEB1 ZEB2 ZFHX4 ZFP42 ZFP57 ZFP64 ZFPM1 ZFX ZFY ZHX2 ZHX3 ZIC1 ZIC2 ZIC3 ZIC5 ZKSCAN1 ZKSCAN3 ZKSCAN4 ZMIZ1 ZMYM2 ZMYM3 ZMYND11 ZMYND8 ZNF12 ZNF143 ZNF165 ZNF207 ZNF217 ZNF219 ZNF263 ZNF266 ZNF274 ZNF280D ZNF281 ZNF3 ZNF331 ZNF334 ZNF335 ZNF341 ZNF366 ZNF384 ZNF395 ZNF398 ZNF486 ZNF516 ZNF532 ZNF544 ZNF581 ZNF639 ZNF711 ZNF750 ZNF76 ZNF768 ZNF83 ZNF84 ZNF92 ZSCAN29 ZSCAN5A ZSCAN5B ZZZ3
